Paper: PMC6767408
Source: Rummagene, which extracts columns of genes from supplementary tables. Genes are given as human symbols even where the study used another organism, and not in the table's order.

Column: NEP-23-940-s001.docx-0-Gene_1
Caption: resequencing to search for modifier genes, we could not identify any modifier genes (Table **S1**)  Table S1. Targeted resequencing to search for modifier genes. Forty‐five podocyte‐related genes in this table were screened by targeted sequencing that are known to be causative of inherited focal segmental glomerulosclerosis or Alport syndrome  Click here for additional data file
Genes (23): ARHGDIA KANK2 ANLN COQ6 EMP2 COQ2 ACTN4 INF2 COL4A5 COQ8B COL4A3 KANK1 ITGB4 ARHGAP24 PTPRO HNF1B DGKE CRB2 ITGA3 FAT1 COL4A4 CUBN CD2AP

Column: NEP-23-940-s001.docx-0-Gene_4
Genes (22): XPO5 NUP93 NPHS1 TTC21B LMX1B SCARB2 PDSS2 PAX2 NPHS2 PTPRO WDR73 MYH9 NUP205 NUP107 KANK4 PLCE1 WT1 MYO1E TRPC6 LAMB2 UMOD SMARCAL1
